Paper: PMC8604348
Source: Rummagene, which extracts columns of genes from supplementary tables. Genes are given as human symbols even where the study used another organism, and not in the table's order.

Column: pgen.1009907.s011.xlsx-A-Transcription_factors_with_motif_overrepresented_in_H3K27ac_differently_enriched_regions_in_soleus_and_EDL_myonuclei_respectively_Analysis_conducted_with_AME
Caption: while in EDL, it was the E-boxes and Sine Oculis Homeobox Homolog (SIX) motifs (**S5 Table**)  Transcription factor motif enrichment.Transcription factors with motif overrepresented in H3K27ac differently enriched peaks in soleus and EDL myonuclei, respectively. Analysis conducted with AME.(XLSX)  Click here for additional data file
Genes (14): SIX1 TCF4 LIPG MAFG MAFK NFATC2 MEF2C ESRRB ZFX TCF7L2 MYOD1 ZBTB14 SMAD3 IRF3

Column: pgen.1009907.s014.xlsx-Fig_6-Unnamed_5
Caption: Values used in article.(XLSX)  Click here for additional data file
Genes (12): PGK1 PGM2 LDHA GAPDH ALDOA PFKM ASCL1 ACAA2 ACOX1 ASPH ENO3 BPGM
